Paper: PMC11867081
Gene lists read by software from the paper's tables and supplementary files (Rummagene). Names were converted to human gene symbols, whatever the organism studied; row order is not kept.

Column: mmc1.pdf-47-MD
Genes (5): BSN, MSN, MYH9, RYR1, XK
